Paper: PMC8070603
Gene lists read by software from the paper's tables and supplementary files (Rummagene). Names were converted to human gene symbols, whatever the organism studied; row order is not kept.

Column: cancers-13-01837.nxml--Genes_Differentially_Expressed_in_Pattern_2_CD19_with_Very_High_FC
Caption: four are not annotated in common between CD19+ cells and CD138+ patterns shown in **Table 5**  Common DEGs in CD19+ cells and CD138+ cells ordered by pattern and minimum fold change across different comparisonFCWM vs. MGUSARHGAP32MARC2LAPTM4BPLA2G2DKIAA1804MYLKSYNMTJP1GBA3NFIBPPARGC1A
Genes (5): ADAM28, ADARB1, APBB2, EZH2, H1-5

Column: cancers-13-01837.nxml--DEGs_Indicating_a_Possible_Risk_of_Progression_of_IgM_MGUS_to_WM_in_B_Cells
Genes (9): ADAM23, ADRB2, CDHR3, CHEK1, EZH2, H1-5, LEF1, PIK3AP1, RASGRP3

Column: cancers-13-01837.nxml--Genes_Differentially_Expressed_in_CD138
Genes (27): ADGRA3, ARHGAP32, CADPS2, CALCRL, CNTN1, ESRP1, FGF2, GBA3, GREB1, KCTD1, LAPTM4B, MTARC2, MYLK, MYO5B, NFIB, NRG3, OVOL1, PARD3, PERP, PLA2G2D, PPARGC1A, SEPTIN10, SYNM, TJP1, TTLL7, TUBB2B, UCHL1

Column: cancers-13-01837.nxml--Gene_Symbol
Genes (10): ARHGAP32, GBA3, LAPTM4B, MTARC2, MYLK, NFIB, PLA2G2D, PPARGC1A, SYNM, TJP1
